Source: Rummagene, which extracts columns of genes from supplementary tables. Genes are given as human symbols even where the study used another organism, and not in the table's order.

Genes (6): CALCOCO1, CLOCK, CRAMP1, CRELD1, NMRK2, PPDPF
Column: supp_gr.216721.116_Supplemental_Data_S5.xlsx-20kb_from_TSS-gene_name
Caption: Supplemental Material

Genes (6): CARNS1, CEP350, IQSEC2, MEF2D, PPP1R16A, XIRP2
Column: supp_gr.216721.116_Supplemental_Data_S5.xlsx-20kb_from_TSS-transcript_gene_name
Caption: Supplemental Material

Genes (101): ADAMTS16, AGA, ARHGAP40, ARHGEF25, ATP23, B3GNT8, C1QTNF4, C8orf58, CALML3, CBL, CD34, CD48, CFAP119, CHI3L2, CISH, CKAP2, CNOT3, CORIN, CPSF1, CSK, CYP27B1, DHRS7B, DKK3, DNAAF11, DNAJA3, DOK3, DRD2, EIF2B2, EXOSC5, F5, FAM171A1, FAM219B, FCGRT, FIS1, FOXJ2, GSDME, GTF2A1L, H1-0, HAGHL, HCN3, HLA-DQB1, HORMAD1, HPS1, HRAS, IFI27, IKBKE, ITGB3BP, JUND, KHK, KLHDC8B, LIPE, LRP8, LRRC20, LRRC23, LRRN4, LY6G5C, LYAR, MAPT, MMP15, MRPL28, MRPL51, MTERF4, NAB2, NGF, NOL4L, PGGHG, PIDD1, PNLIP, POMT1, PPDPF, PSORS1C1, PTPN18, PTPRCAP, PTPRS, RAB40C, RARRES2, RBL2, RHBDD3, RHBDL1, RPS21, RRAGD, SACK1C, SCAMP5, SGCD, SIDT2, SLC18B1, SLURP1, SPATA20, SPINK6, SPSB2, SYPL2, TEKTIP1, TMEM160, TMEM80, TNFSF12, TXNL4A, VCL, WDR1, WFIKKN1, XRRA1, ZNF385D
Column: supp_gr.216721.116_Supplemental_Data_S5.xlsx-best_variant_per_gene-gene_name
Caption: Supplemental Material

Genes (105): ACAD9, ALG6, AMOTL2, ANTKMT, ARNT, AUP1, BCL6, BIN3, CELF2, CEP350, CHST14, CIAO3, CLDN15, CLEC4A, COX7A1, CPB1, CPQ, CRLS1, CST3, CTC1, CXCL12, DMAC2, DPYSL2, DRAM2, EIF3G, EIF6, EML3, EPC1, FAR2, FBXL19, FBXL6, FCRLB, FLNA, FZR1, GNB3, GSTT1, HELQ, HPS4, HSBP1L1, HYAL2, IGFBP3, KANSL1, KIFAP3, KLF5, KMT5B, LRRC61, LTBP4, MAGOH, MAPT, MDK, METRN, MIPEP, MLH3, MTCH2, MTMR4, MXRA8, N4BP1, NEK3, NFXL1, NUDT6, PASK, PFKFB4, PGAP6, PIGQ, PPM1G, PPP1R9B, PSCA, PYROXD2, RAB2A, RCN3, RNH1, RPLP2, RPS6KB2, SAT2, SCAMP3, SEPTIN1, SEPTIN5, SIRT7, SLC52A2, SLCO4A1, SMARCD2, SMTN, SNX16, SPINK5, STARD9, STIM2, STON1, STUB1, TAGLN, TCF19, TM9SF4, TMEM71, TMPRSS5, TMUB1, TSFM, TTC1, ULK3, USP47, VAMP1, VPS13D, VWA7, WDR11, XPR1, ZNF502, ZNF691
Column: supp_gr.216721.116_Supplemental_Data_S5.xlsx-best_variant_per_gene-transcript_gene_name
Caption: Supplemental Material

Genes (1618): ABCA6, ABCB6, ABCC3, ABCC5, ABCG1, ABI3BP, ABLIM1, ABLIM3, ACAA1, ACACA, ACAD11, ACADM, ACADVL, ACAP1, ACAP3, ACD, ACKR3, ACOT8, ACP5, ACSF2, ACSL1, ACSL5, ACSS2, ACSS3, ACVR1C, ACVR2A, ADA, ADAMTS2, ADAMTS9, ADAMTSL4, ADAP1, ADARB1, ADCY5, ADD3, ADGRD1, ADGRG2, ADGRL2, ADGRL4, ADHFE1, ADM, ADNP, ADORA1, ADORA3, AEBP1, AGAP1, AGAP2, AGBL5, AGL, AGPAT3, AGPAT4, AGRN, AGTR1, AIMP1, AKAP12, AKAP8, AKAP8L, AKT1, ALAD, ALDH1A2, ALG2, ALG6, ALG8, ALKAL2, ALMS1, ALOX15B, ALOX5, ALS2, AMDHD2, AMIGO2, AMPH, ANGPTL2, ANKRD13A, ANKRD13B, ANKRD17, ANKRD37, ANKRD9, ANKS6, ANO8, ANTKMT, ANXA1, ANXA4, ANXA6, AOPEP, AP1AR, AP1M1, AP2M1, AP2S1, APBB1, APBB2, APMAP, ARAP3, ARGLU1, ARHGAP12, ARHGAP24, ARHGAP33, ARHGAP45, ARHGAP6, ARHGEF10L, ARHGEF11, ARHGEF28, ARHGEF3, ARHGEF40, ARHGEF9, ARID1A, ARID4B, ARID5B, ARIH1, ARL6IP6, ARMCX4, ARRB1, ARRDC2, ARSA, ARV1, ASAP2, ASB1, ASPH, ATAD2B, ATF1, ATF3, ATG16L1, ATG5, ATOH8, ATOSB, ATP11C, ATP1A1, ATP2A2, ATP2B4, ATP5F1E, ATP6V0A1, ATP6V0B, ATP6V1C1, ATRN, ATXN7L1, AUP1, AURKAIP1, B3GNT2, B4GALT2, B4GALT7, BABAM2, BACE2, BAIAP2, BAZ1A, BBC3, BBS1, BBS7, BCAR3, BCCIP, BCKDK, BCL3, BCL6, BCL9L, BEX4, BICD2, BID, BIN1, BIRC2, BIRC3, BNC2, BOC, BRD4, BRPF1, BSCL2, BTD, BTK, C14orf180, C14orf93, C16orf89, C18orf32, C19orf44, C1QTNF3, C1QTNF7, C1orf198, C1orf52, C3orf18, C5orf58, C6, C6orf62, C8orf82, C9orf72, CA11, CAB39L, CABIN1, CABLES1, CACNA1C, CACNA1H, CADPS2, CALM1, CALML4, CAMK2D, CAMTA2, CAPG, CAPN2, CAPN5, CAPN7, CAPZB, CASC3, CASD1, CAST, CAV1, CAVIN3, CBLB, CBLL1, CBY1, CCDC102B, CCDC107, CCDC39, CCDC50, CCDC51, CCHCR1, CCND3, CCNG2, CCR10, CCRL2, CD163, CD163L1, CD2BP2, CD37, CD44, CD47, CD53, CD7, CD72, CD79B, CDC16, CDC25B, CDC42BPA, CDC42EP4, CDH23, CDK1, CDK16, CDK9, CDKN1C, CDKN2AIP, CDKN2B, CELF2, CEMIP, CEMIP2, CENPV, CEP290, CEP63, CEP89, CEPT1, CFAP298, CFAP70, CFD, CFI, CFL2, CGGBP1, CHAMP1, CHD3, CHD6, CHD9, CHI3L1, CHI3L2, CHIT1, CHL1, CHN1, CIMAP1B, CIRBP, CISD3, CIZ1, CKAP5, CKLF, CLDN15, CLDND1, CLEC10A, CLEC12A, CLEC2B, CLEC4A, CLINT1, CLK1, CLK4, CLMN, CLN5, CLPB, CLSTN1, CLSTN3, CLTC, CLTCL1, CMC1, CMIP, CMTM3, CNIH3, CNNM3, CNOT12, CNR1, CNRIP1, CNST, CNTN3, CNTNAP1, COA6, COASY, COG1, COG5, COG7, COL14A1, COL18A1, COL1A1, COL1A2, COL27A1, COL4A5, COL4A6, COL5A1, COL6A1, COL6A3, COPS7A, COPZ1, COPZ2, COQ9, COX19, CPA1, CPB1, CPNE8, CPSF4, CPSF6, CRACR2B, CRAMP1, CREB5, CREBBP, CREBZF, CREM, CRIM1, CRTC1, CRTC2, CRYAB, CSF3, CSK, CST3, CST7, CSTF3, CTDP1, CTDSPL, CTDSPL2, CTHRC1, CTSA, CTSF, CUEDC1, CWC15, CXCL12, CYBA, CYFIP2, CYLD, CYP26B1, CYP2R1, CYP4X1, CYREN, CYSTM1, CYTH1, CYTH4, CYTIP, CZIB, DAB2, DAPK3, DARS1, DBNDD2, DCAF1, DCAF5, DCLK1, DCN, DCP2, DCUN1D5, DCXR, DDAH1, DDB2, DDRGK1, DDX17, DDX39A, DDX41, DDX42, DDX47, DDX5, DECR1, DENND1A, DENND2D, DGAT1, DGAT2, DGCR8, DGKD, DHRS1, DHRS12, DHX15, DHX16, DHX32, DHX8, DIAPH1, DIAPH2, DIPK1B, DIXDC1, DKK3, DLAT, DLC1, DMD, DMKN, DMPK, DMXL1, DNAAF5, DNAJC4, DNASE1L1, DNM2, DNM3, DNMT1, DNMT3A, DOCK2, DOCK6, DOK2, DORIP1, DPM2, DPP7, DPYSL3, DTNA, DTX1, DUSP23, DUT, DXO, DYNC1LI2, DYRK2, DYSF, EBF1, EBF4, ECH1, ECI2, ECM1, EDNRB, EDRF1, EFCC1, EFNA1, EGFL7, EGLN2, EGLN3, EHBP1, EIF2S1, EIF4E3, ELAC2, EMCN, EMG1, EMILIN1, EML3, EML4, ENO2, ENOPH1, ENPP2, EPAS1, EPB41L2, EPB41L3, EPB41L4B, EPC1, EPC2, EPS8, ERF, ERG, ERI2, ERN1, ESAM, ETS1, ETV5, EXOC3L1, EXOC6, F10, F8, FAAH, FAM120B, FAM20A, FAM219B, FAM50A, FAM76B, FANCG, FAR2, FASTK, FASTKD4, FBL, FBLN7, FBXL19, FBXO22, FBXO3, FBXO32, FBXO4, FBXO42, FBXO7, FBXW5, FBXW7, FCER2, FCMR, FCSK, FEZ1, FGF13, FGFR1, FHIP1B, FHOD1, FIP1L1, FKBP10, FKBP2, FLI1, FLNB, FLRT2, FMC1-LUC7L2, FMN1, FN3K, FOS, FOSL2, FOXRED1, FRMD1, FRMD6, FRS2, FRY, FRYL, FST, FSTL1, FXYD1, FYCO1, FZD6, G6PD, GAB1, GABRE, GALK1, GAREM1, GATA2, GATB, GATM, GBE1, GBP2, GCFC2, GDE1, GDPD5, GEM, GET4, GFAP, GFUS, GLCE, GLDN, GLI3, GLIPR1, GLYCTK, GNAI1, GNLY, GNPAT, GNPDA1, GOLGB1, GOLM1, GPAA1, GPAM, GPATCH2, GPC3, GPD1L, GPER1, GPRC5B, GPT, GPT2, GSK3B, GSKIP, GSN, GSPT1, GSTT1, GTF3A, GUCY1A1, GUK1, GULP1, GYG2, HAGHL, HAPLN3, HAS1, HAUS7, HCCS, HCFC1R1, HCFC2, HCLS1, HDAC7, HDAC9, HDGFL3, HDLBP, HEBP2, HECTD2, HECTD3, HEG1, HELQ, HEMK1, HERC3, HES4, HEXB, HIC1, HID1, HIPK3, HIRIP3, HIVEP3, HK3, HLA-DMA, HLA-DMB, HLA-DQB1, HLTF, HMCES, HMG20B, HNMT, HNRNPH3, HNRNPLL, HNRNPM, HOXB3, HOXC9, HPGD, HPS4, HRAS, HSD11B1, HSD17B4, HSD17B6, HSF1, HSPA12B, HSPA14, HSPA2, HSPB7, HSPBAP1, HSPG2, HTRA3, HYI, ICA1, ICAM2, ICAM3, IDE, IFI16, IFI27L2, IFI44L, IFITM10, IFRD1, IFRD2, IFT140, IFT25, IFT27, IGF1, IGFBP3, IGFBP7, IL15RA, IL16, IL17D, IL17RC, IL17RE, IL1R1, IL33R, IMP3, INF2, INO80E, INPP4B, INPP5K, INSIG1, INTS11, INTS14, IP6K2, IPO11, IQGAP1, IRAG1, IRF2BP2, IRX2, ISLR, ITGA1, ITGA6, ITGA7, ITGA8, ITGAE, ITGB2, ITGB4, ITIH3, ITIH4, ITM2A, ITPA, ITPR1, ITPRID2, IVNS1ABP, JADE2, JCAD, JMJD1C, JMJD7, JTB, JUND, KATNB1, KAZALD1, KAZN, KCNAB1, KCNIP3, KCNMA1, KCTD15, KCTD3, KDM5B, KDM7A, KHDRBS3, KIAA0040, KIAA0408, KIAA1217, KIF13A, KIF21A, KIF22, KIFC3, KLC4, KLF13, KLF3, KLHDC9, KLHL29, KMT5B, KPNA1, KRT5, KTN1, L3HYPDH, LAMA4, LAMB1, LAMB3, LARP6, LAS1L, LCAT, LDHB, LDLRAD2, LENG8, LGALS12, LGALS3BP, LGI4, LHPP, LHX6, LIMCH1, LIN7A, LIPE, LMBRD1, LMF1, LMNA, LMO2, LMO3, LNPEP, LNX1, LONRF1, LOXL1, LPAR1, LPAR2, LPCAT4, LRIF1, LRP1, LRRC14, LRRC15, LRRC32, LRRK1, LRRK2, LSM6, LSP1, LST1, LTBP1, LTBP4, LVRN, LYNX1, LYST, MACIR, MAGI1, MAGI2, MALT1, MAN1B1, MAN2B1, MAOA, MAP1A, MAP2K6, MAP3K11, MAP3K8, MAPK13, MAPK3, MAPKAPK3, MAPKAPK5, MARCHF5, MARCHF6, MARK1, MARK2, MAST4, MBD5, MBNL1, MBNL2, MBOAT2, MBP, MBTPS1, MCM9, MCMBP, MCOLN1, MCUB, MDC1, MDFI, MDH2, MDK, ME1, MECP2, MED12, MED16, MED23, MED26, MED7, MEF2C, MEF2D, MEIS1, MELTF, MEPCE, MESP1, METRN, METTL13, MFGE8, MFSD1, MFSD12, MFSD6, MID1IP1, MIDEAS, MIDN, MIF4GD, MINDY3, MIPEP, MITD1, MKKS, MKLN1, MKNK2, MLPH, MME, MMP19, MMP2, MMP28, MMRN1, MMS19, MNMIP1, MNT, MOB2, MOGS, MON1A, MORC2, MOSPD3, MPDZ, MPG, MPP1, MPP3, MPZ, MPZL2, MRAS, MRC2, MRPL1, MRPS14, MRPS25, MRPS34, MRTFB, MSH6, MSR1, MTA2, MTA3, MTARC1, MTCH1, MTCH2, MTERF2, MTERF4, MTM1, MTMR10, MTMR4, MTR, MTRR, MTURN, MTUS1, MVD, MX1, MXD4, MXRA8, MYBBP1A, MYEOV, MYH11, MYH14, MYL3, MYL6B, MYO18A, MYO1B, MYO1E, MZF1, N4BP1, N4BP2L1, N4BP2L2, NAA25, NAA30, NAALAD2, NARS1, NAT10, NAV1, NAV2, NBAS, NCALD, NCAM1, NCBP2, NCF4, NCKAP1L, NCLN, NCS1, NDFIP2, NDRG1, NDRG4, NDUFAF6, NECTIN3, NEDD4L, NEDD9, NEK1, NEK6, NEK9, NELFCD, NELFE, NFATC1, NFIA, NFIC, NGLY1, NHERF1, NHERF2, NHLRC3, NHSL3, NIBAN2, NID1, NIN, NIPBL, NLE1, NLRP1, NLRX1, NMT1, NNAT, NOL3, NOSTRIN, NOTCH4, NOVA1, NPDC1, NPNT, NPR2, NPR3, NPTN, NR2C1, NR3C2, NR4A2, NR4A3, NRF1, NRP2, NSD1, NSD3, NSFL1C, NT5DC2, NTM, NTN4, NTRK2, NTRK3, NUDT14, NUDT16L1, NUP214, NXPH3, OGT, OLFM1, OSGEPL1, OSR2, OXA1L, P2RX1, P2RX6, P4HB, P4HTM, PABIR2, PALLD, PALMD, PAM16, PAOX, PARP10, PARP16, PATZ1, PAXX, PC, PCDH1, PCDH18, PCED1A, PCGF5, PCNX1, PCOLCE, PCTP, PDE5A, PDE8A, PDE8B, PDE9A, PDIA5, PDK2, PDLIM2, PDLIM3, PDLIM7, PDZD2, PEA15, PEMT, PER3, PEX1, PEX19, PEX5, PFKFB3, PGRMC2, PGS1, PHF1, PHF14, PHF21A, PHF23, PHLDB2, PHPT1, PHYHIP, PI16, PICK1, PIGO, PIGT, PIGZ, PIH1D1, PIK3R1, PIK3R3, PINK1, PIP4P2, PJA1, PKIG, PKN1, PKP1, PLA2G2A, PLAA, PLAAT5, PLCB4, PLCD1, PLCD4, PLD1, PLEKHA1, PLEKHG4, PLEKHG5, PLEKHG6, PLIN1, PLK2, PLOD2, PLOD3, PLS3, PLSCR1, PLSCR4, PLXDC2, PLXNA2, PLXNA3, PLXNB3, PMEPA1, PML, PMM1, PMM2, PMP22, PNKD, PNMT, PNP, PNPLA2, PNPLA7, PODXL, POGK, POLB, POLR1H, POLR2H, POLR3E, POLR3H, POMC, POR, POSTN, PPARG, PPFIA1, PPFIA3, PPIL2, PPM1A, PPM1G, PPM1M, PPP1CB, PPP1R14A, PPP1R16A, PPP1R1B, PPP1R21, PPP1R35, PPP1R7, PPP1R9B, PPP2R1B, PPP3CA, PPP3CB, PPP3CC, PPP6C, PRDM1, PRDM2, PREB, PREX2, PRIMA1, PRKACB, PRKAG2, PRKAR1A, PRKCE, PRKCH, PRKD2, PROSER2, PRPF31, PRPF38B, PRR16, PRR29, PRRC2B, PSAP, PSMA4, PSMB10, PSMB4, PSMD11, PSME4, PSMF1, PTCH1, PTGDS, PTGER3, PTK2B, PTPN23, PTPRB, PTPRE, PTPRF, PTPRG, PTPRS, PTS, PTTG1IP, PUF60, PUM1, PVR, PXN, PYM1, QDPR, QKI, QSOX1, QTRT1, RAB11FIP5, RAB30, RAB34, RAB5IF, RAB6B, RABGAP1, RABGAP1L, RABGGTA, RADIL, RAI2, RALGAPB, RAP1GDS1, RAP2C, RAPGEF1, RAPGEF5, RARA, RARS1, RASAL3, RASGRF2, RASIP1, RASSF1, RASSF4, RASSF5, RB1, RBM24, RBM26, RBM33, RBM42, RBPMS, RBPMS2, RCAN2, RCC1, RCL1, RCN2, RCOR3, RDH14, RECK, REEP5, RER1, RFNG, RGS10, RGS11, RGS14, RGS19, RGS3, RHOBTB1, RILP, RIN2, RIN3, RIPK2, RIPOR2, RIT1, RNASEH2B, RNASEH2C, RNASET2, RND3, RNF103, RNF111, RNF146, RNF166, RNF19A, RNF217, RNF41, RNH1, RNMT, RNPEP, RPGR, RPRD2, RPS6KA1, RPS6KB2, RPTOR, RRP1B, RTKN, RTL5, RTN1, RTN4, RUNX1, RUSC1, RUSF1, RXRA, RXYLT1, S100A13, S100A16, SAMD4A, SAP18, SAP30L, SAT1, SATB1, SBNO2, SC5D, SCAMP2, SCARA5, SCARB1, SCFD1, SCG5, SCHIP1, SCML1, SCN4B, SCNN1A, SCPEP1, SCRIB, SCRN2, SDC2, SDCBP2, SDF4, SDHAF2, SDHB, SDR39U1, SEC11C, SEC24C, SEC61A1, SEC61A2, SELE, SELENBP1, SELP, SEMA4D, SEMA6A, SENP3, SEPHS2, SEPTIN1, SEPTIN11, SEPTIN4, SEPTIN6, SERGEF, SERPINA5, SESN1, SESTD1, SETDB2, SETX, SGCE, SGIP1, SGK2, SH2D3C, SH3BGR, SH3BGRL3, SH3BP4, SH3D19, SH3GLB1, SH3KBP1, SH3PXD2A, SHFL, SHMT2, SHOX2, SIDT2, SIGIRR, SIGLEC1, SIL1, SIPA1, SIRT3, SIRT7, SIX5, SKIC3, SLBP, SLC10A3, SLC12A9, SLC15A4, SLC18A2, SLC19A1, SLC1A3, SLC1A5, SLC20A2, SLC22A17, SLC22A23, SLC25A25, SLC25A39, SLC25A46, SLC27A3, SLC2A4RG, SLC35A2, SLC35C1, SLC35F5, SLC38A10, SLC38A2, SLC39A10, SLC39A14, SLC39A3, SLC39A6, SLC3A2, SLC43A1, SLC44A1, SLC4A7, SLC52A2, SLC5A6, SLC66A2, SLC75A1, SLC7A10, SLC7A6, SLC7A8, SLC9D1, SLCO2A1, SLCO2B1, SLCO3A1, SLCO4A1, SLITRK4, SLTM, SMAD3, SMAD4, SMAD6, SMAP1, SMAP2, SMARCA4, SMARCD2, SMCHD1, SMG6, SMOC1, SMPD1, SMPDL3A, SMTN, SNAPC2, SNCAIP, SNED1, SNRNP25, SNRNP40, SNX13, SNX24, SNX8, SOCS2, SORBS1, SORBS2, SOS1, SPARC, SPATA13, SPHK2, SPIDR, SPINT2, SPOCK2, SPON2, SPTAN1, SPTBN1, SPX, SRA1, SRCAP, SREBF1, SRF, SRPX, SRSF1, SRSF7, ST6GALNAC3, ST6GALNAC6, ST7, STAMBP, STARD13, STARD5, STARD9, STAT6, STIM2, STK39, STPG1, STRIP1, STUB1, STUM, STX3, STX4, STXBP6, SULF1, SULF2, SUPT3H, SUPT6H, SYNE1, SYNGR1, SYNJ1, SYNPO2, TACC1, TAMALIN, TANC2, TANK, TARBP2, TASOR2, TAX1BP1, TBC1D10B, TBC1D16, TBC1D25, TBKBP1, TBX2, TBX3, TBXAS1, TC2N, TCAP, TCEA2, TCEA3, TCEAL8, TCF12, TCF25, TEAD1, TEF, TEFM, TEKT3, TEPSIN, TESK1, TEX10, TEX261, TF, TFEC, TFG, TFPT, TGFBI, TGM5, THAP4, THBS1, THBS4, THEMIS2, THRA, THUMPD2, TIAL1, TIAM2, TIMMDC1, TIMP1, TJP2, TK2, TLE5, TLN2, TM4SF18, TM6SF1, TM7SF2, TM9SF4, TMCC1, TMCC3, TMEM100, TMEM123, TMEM126B, TMEM141, TMEM164, TMEM165, TMEM175, TMEM184B, TMEM187, TMEM201, TMEM237, TMEM248, TMEM25, TMEM259, TMEM62, TMEM63B, TMEM80, TMEM88, TMEM8B, TMEM9B, TMTC1, TMTC2, TMUB1, TMX3, TNC, TNFAIP6, TNFSF12, TNFSF13, TNIP1, TNMD, TNNC2, TNNI2, TNNT2, TNNT3, TNPO2, TOPORS, TP53BP1, TP53I13, TP53I3, TP53INP2, TPD52, TPK1, TPM2, TPP2, TPPP3, TPR, TPRA1, TPRG1, TRADD, TRAF3, TRAPPC13, TRAPPC14, TRAPPC6A, TRIB2, TRIM25, TRIM27, TRIM29, TRIM35, TRIM41, TRIM47, TRIT1, TRMO, TRNAU1AP, TRO, TRPV2, TRRAP, TSC22D2, TSC22D3, TSC22D4, TSEN34, TSLIG3A, TSPYL2, TTC12, TTC32, TTI1, TTLL5, TUBA4A, TUT1, TWIST1, TXLNA, TXNDC5, TXNIP, TYMP, TYMS, TYW3, UAP1, UBALD2, UBE2D1, UBE2E1, UBE2G1, UBE2I, UBE2Q2, UBE3B, UBFD1, UBL7, UBN1, UBP1, UBTF, UBXN1, UCHL1, UCHL5, UCK2, UGP2, ULK2, ULK3, UNC119, UNC45A, UPP1, USF2, USP1, USP15, USP2, USP24, USP35, USP40, USP53, VAC14, VAMP1, VAMP4, VAMP8, VCL, VDR, VEGFD, VIT, VPS13A, VPS13B, VPS51, VSIG4, VWA5A, WARS2, WASF1, WASHC5, WDR13, WDR33, WDR54, WDR86, WDSUB1, WNK1, WNK2, WRAP73, WRNIP1, WSCD1, WWC3, WWP2, XBP1, XPO1, XPR1, YARS1, YBX2, YIPF1, YWHAH, ZBTB1, ZBTB16, ZBTB21, ZBTB47, ZC3H14, ZCWPW1, ZDHHC9, ZFAND3, ZFAT, ZFP62, ZFPL1, ZGLP1, ZGPAT, ZMAT1, ZMYM1, ZMYND15, ZNF174, ZNF318, ZNF337, ZNF385A, ZNF385D, ZNF423, ZNF449, ZNF467, ZNF511, ZNF512B, ZNF518B, ZNF579, ZNF580, ZNF608, ZNF623, ZNF641, ZNF644, ZNF691, ZNF740, ZNF76, ZNF775, ZNF800, ZNF84, ZNRD2, ZSCAN9, ZZEF1
Column: supp_gr.216721.116_Supplemental_Data_S2.xlsx-Adipose_Subcutaneous_IR-TE-FBLN2
Caption: Supplemental Material

Genes (1533): ABCA5, ABCA6, ABCA7, ABCA8, ABCB6, ABCC3, ABCG1, ABHD16A, ABHD3, ABI3BP, ABLIM1, ABLIM3, ABR, ACAA1, ACACA, ACAD8, ACADVL, ACIN1, ACLY, ACOT8, ACOX2, ACP5, ACSF2, ACSL1, ACSL3, ACSS2, ACSS3, ACTC1, ACTL6A, ACVR1C, ACVR2A, ACY1, ADAM15, ADAMTS1, ADAMTS12, ADAMTS2, ADAMTS9, ADAMTSL4, ADARB1, ADCY5, ADCY7, ADD3, ADGRD1, ADGRG1, ADGRL2, ADHFE1, ADNP, ADORA1, ADORA3, AEBP1, AFAP1L1, AFAP1L2, AFDN, AGPAT3, AGRN, AGTR1, AIMP1, AJUBA, AKAP12, AKAP8, AKAP8L, AKT1, AKT1S1, ALAD, ALAS1, ALB, ALDH1A3, ALDH1L1, ALDH3A2, ALDH4A1, ALDOA, ALG2, ALG8, ALKBH7, ALOX5, ALS2, ALS2CL, AMDHD2, AMOTL1, AMPH, ANAPC2, ANAPC5, ANGEL1, ANGPTL2, ANK3, ANKH, ANKRA2, ANKRD37, ANKRD9, ANKS6, ANO9, ANXA1, ANXA6, AOX1, AP2S1, AP3B1, APBB1, APBB2, APMAP, APRT, ARAP3, ARF3, ARGLU1, ARHGAP10, ARHGAP12, ARHGAP17, ARHGAP24, ARHGAP45, ARHGAP6, ARHGEF10, ARHGEF10L, ARHGEF11, ARHGEF17, ARHGEF3, ARHGEF40, ARID2, ARID4B, ARID5A, ARIH1, ARL1, ARL15, ARL6IP6, ARMC2, ARMC6, ARMCX4, ARRDC2, ARV1, ASCC3, ASPH, ASPHD1, ASPNAT, ATAT1, ATF3, ATF7IP, ATG4B, ATG4D, ATG5, ATOH8, ATP10D, ATP13A3, ATP2A2, ATP2B4, ATP5F1E, ATP6V0B, ATP6V0E2, ATP6V1C1, ATP8A1, ATRN, ATXN2, AUP1, AVIL, AVL9, AVPR2, B4GALT2, B4GALT3, BABAM2, BACE1, BAHD1, BAIAP2, BATF2, BATF3, BAZ2A, BBS7, BCAR3, BCAT2, BCCIP, BCHE, BCL2L1, BCL6, BCOR, BICD2, BID, BIN1, BIRC3, BNIP2, BORCS5, BRAT1, BRD10, BRD8, BSCL2, BSDC1, BUB3, C11orf24, C14orf180, C16orf86, C18orf32, C1QTNF1, C1QTNF12, C1QTNF7, C1S, C1orf162, C2CD2, C8orf82, C9orf72, CA11, CA12, CAB39L, CABIN1, CABLES1, CABP1, CACNA1H, CACNB1, CACNB3, CADM3, CALCOCO1, CALCRL, CALHM6, CALML4, CALU, CAMK2D, CAMTA2, CANT1, CAPG, CAPN1, CAPN2, CAPN7, CAPZB, CARD10, CASC3, CASTOR1, CAV1, CBLB, CBLL1, CBY1, CCDC149, CCDC174, CCDC50, CCDC51, CCDC68, CCDC82, CCDC88C, CCDC9, CCN5, CCND3, CCNG2, CCNH, CCRL2, CD2BP2, CD37, CD44, CD47, CD53, CD59, CD7, CD79B, CDC42EP3, CDC73, CDH24, CDIP1, CDK13, CDK16, CDK17, CDK20, CDK5RAP2, CDKN1C, CDS2, CELF2, CEMIP, CEMIP2, CENPV, CEP164, CEP290, CEP350, CEP63, CEP89, CFAP410, CFD, CFI, CFL2, CFP, CGGBP1, CHAC1, CHAMP1, CHD1, CHD9, CHI3L1, CHKA, CHN1, CHN2, CHST11, CHTOP, CIRBP, CISD3, CLDND1, CLDND2, CLEC10A, CLEC2B, CLIC3, CLINT1, CLIP4, CLK1, CLK4, CLMN, CLN5, CLPB, CLPTM1, CLSTN3, CLTC, CMC1, CMIP, CNN1, CNNM3, CNOT1, CNOT12, CNR1, CNST, CNTNAP1, COASY, COG1, COG4, COG5, COL16A1, COL1A2, COL27A1, COL5A1, COL6A1, COL6A2, COL6A3, COPG2, COQ9, CORO7, COX7A1, CPA1, CPAP, CPB1, CPNE8, CPSF3, CPSF6, CPZ, CRADD, CRBN, CREB5, CREBZF, CREM, CRHBP, CRLF1, CRLS1, CRMP1, CRTC1, CRY1, CRYAB, CST3, CSTF3, CTDP1, CTDSPL, CTNNB1, CTNNBIP1, CTSA, CTSF, CTTN, CTTNBP2, CWC15, CXCL12, CYFIP2, CYLD, CYP2R1, CYREN, CYRIA, CYTH1, CZIB, DAAM1, DAB2, DAXX, DAZAP1, DCAKD, DCLK1, DCN, DCTN1, DCUN1D5, DCXR, DDAH1, DDB2, DDRGK1, DDX17, DDX24, DDX41, DDX5, DENND1C, DENND2B, DERL1, DGAT1, DGKD, DHPS, DHRS13, DHX37, DIAPH1, DIAPH2, DIPK1B, DIPK2A, DIXDC1, DKC1, DLEC1, DMD, DMXL1, DNAAF2, DNAJA2, DNAJA4, DNAJB11, DNAJB4, DNM2, DOCK2, DOCK6, DOK3, DPM2, DRAP1, DRC11, DTNA, DTX1, DTX3, DUSP10, DUSP23, DUSP6, DUT, DYNC1H1, DYRK1B, DYRK2, DYSF, EBF4, EBNA1BP2, ECH1, ECHDC2, ECM1, EDNRA, EEPD1, EHBP1, EIF2AK3, EIF2B4, EIF2B5, EIF4G1, ELOA, EML1, ENOPH1, ENTPD6, EPAS1, EPB41L3, EPC1, EPC2, EPG5, EPS15L1, EPS8L1, ERCC2, ERF, ERG, ERICH1, ERLIN1, ERN1, ETS1, ETV5, EVA1B, EVL, EXOC3L1, EZR, FAAP100, FAIM2, FAM120B, FAM120C, FAM20A, FAM20C, FAM219B, FAM3A, FANCG, FASTKD4, FAT1, FBLN2, FBXL15, FBXL19, FBXL6, FBXO22, FBXO3, FBXO31, FBXO32, FBXW5, FCMR, FCSK, FERMT2, FGD3, FGF1, FGF13, FGGY, FGR, FHIP1B, FILIP1, FKBP10, FLI1, FLNB, FMC1-LUC7L2, FMNL2, FMR1, FN3K, FNDC4, FOS, FOSB, FOSL2, FOXK2, FPGS, FRYL, FSAF1, FST, FUBP1, FXR1, FXYD1, G6PC3, G6PD, GAA, GABRE, GADD45B, GAK, GALC, GALNS, GALNT2, GAREM1, GATB, GATM, GBE1, GBP2, GCLC, GDPD3, GDPD5, GFER, GFPT2, GFRA1, GFUS, GIGYF2, GIMAP4, GIT1, GLA, GLCE, GLDN, GLIPR1, GLYCTK, GMDS, GMNN, GMPR2, GNAI1, GNG2, GOLIM4, GOLM1, GOLT1B, GORAB, GPAA1, GPAM, GPATCH2L, GPC4, GPD1L, GPER1, GPR137B, GPR146, GPR17, GPRC5B, GPT, GRAMD4, GRB14, GRK5, GSAP, GSDME, GSK3B, GSN, GSTA4, GSTT1, GTF3A, GUK1, HAGH, HAPLN3, HAUS4, HCFC1R1, HCLS1, HDAC3, HDAC7, HDAC8, HDC, HDDC3, HDGFL3, HDHD5, HDLBP, HEBP2, HECTD3, HECW2, HES4, HES6, HEY1, HGF, HHEX, HIC1, HIPK1, HIPK2, HIPK3, HIVEP3, HK3, HLA-DQB1, HLF, HMCES, HMGXB4, HNMT, HNRNPH3, HNRNPLL, HNRNPM, HOOK2, HOXA3, HOXB2, HOXB6, HOXD3, HOXD8, HR, HRAS, HSBP1, HSD17B4, HSDL2, HSPA14, HSPG2, HSPH1, HTATIP2, HTRA3, HYI, ICA1, ICAM2, ICAM3, ID1, IDE, IER3, IFI16, IFI27L2, IFRD1, IFRD2, IFT43, IGF1, IGFBP3, IGSF10, IGSF9, IL10RA, IL11RA, IL16, IL17D, IL18BP, IL18RAP, IL1R2, IL24, IL2RG, IMMP2L, IMP3, INF2, INO80E, INPP4B, INPP5K, INTS11, INTS15, INTS3, IP6K2, IPO11, IPO13, IQCJ-SCHIP1, IQGAP1, IQSEC2, IRF8, ISLR, ITGA1, ITGA6, ITGAE, ITGB3BP, ITIH4, ITM2A, ITM2B, ITPR1, IVNS1ABP, JADE2, JAG2, JAM3, JAML, JCAD, JMJD1C, JMJD8, JPT1, KALRN, KANK3, KAZALD1, KCNAB1, KCNIP3, KCNMA1, KCTD10, KDM2A, KDM4C, KDM7A, KEAP1, KHDRBS1, KIAA1755, KLC1, KLC2, KLF2, KLF3, KLF6, KLHL29, KLHL36, KLHL9, KLK1, KLK11, KMT5B, KPNA5, KPTN, KRT5, KTN1, L3HYPDH, L3MBTL3, LAMB1, LARP6, LAS1L, LCN10, LDHB, LDLRAD2, LDLRAD4, LENG8, LGALS3BP, LGALS8, LGI4, LIMCH1, LIN37, LIPE, LMF1, LMNA, LMNB1, LMNB2, LNPEP, LONRF1, LPCAT1, LPCAT4, LRBA, LRIG1, LRP1, LRPPRC, LRRC23, LRRC32, LRRC75B, LRRK2, LRSAM1, LSP1, LTBP4, LTO1, LUC7L, LUC7L3, LVRN, LYNX1, LYST, MAEA, MAGED1, MAGI1, MALT1, MAMDC4, MAMLD1, MAN2B1, MAOA, MAP2, MAP2K7, MAP3K11, MAP3K12, MAP3K7, MAP4, MAP4K4, MAP7D1, MAPK13, MAPKAPK3, MAPRE2, MAPRE3, MARK1, MAX, MBD5, MBNL1, MBNL3, MBOAT2, MBP, MBTPS1, MCEMP1, MCF2L, MCM9, MCOLN1, MDK, MDP1, MECOM, MECP2, MED14, MED16, MED23, MED25, MEF2D, MEIS1, MELTF, MEOX1, METRN, METTL25B, METTL3, MFGE8, MFSD12, MFSD2A, MGAT1, MICAL1, MID1IP1, MID2, MIDEAS, MIDN, MIEF1, MIGA2, MIIP, MINDY3, MIS18BP1, MITD1, MITF, MKKS, MKLN1, MKNK2, MLLT3, MMP19, MMP2, MOB2, MPDZ, MPG, MPP1, MPZ, MPZL2, MRAP, MRAS, MRC2, MRPL55, MRPS34, MRTFB, MSL1, MSLN, MSR1, MT1F, MTARC2, MTCH1, MTERF2, MTFR1, MTR, MTRF1, MTRR, MTURN, MTUS1, MX2, MXD1, MXD4, MXRA8, MYBL1, MYH11, MYH14, MYL5, MYL6B, MYO18A, MYO1B, MYO1E, MYOF, MYOM1, MYRF, MZF1, N4BP1, N4BP2L2, NAA20, NAA30, NAALAD2, NAB2, NAF1, NAT14, NCALD, NCF4, NCK2, NCKAP1L, NDRG1, NDRG2, NDRG4, NDST2, NDUFAF6, NECAB3, NEDD4L, NEDD9, NEK9, NELFE, NEMP1, NENF, NEURL2, NEXN, NFATC1, NFATC3, NFIA, NFIX, NFKBIA, NFKBIL1, NFKBIZ, NFYA, NHLRC3, NID2, NIN, NINJ2, NIT2, NLE1, NLK, NLRC5, NLRP1, NMNAT2, NMT1, NOL3, NOSTRIN, NOTCH4, NPHP4, NPNT, NPR1, NPTN, NR2C1, NR3C2, NR4A2, NR4A3, NRIP1, NRP2, NSD1, NSD3, NSMAF, NT5C, NTHL1, NTM, NUCB1, NUDCD3, NUDT14, NUDT7, NUDT8, NUP214, NXPH3, OARD1, OBSL1, OGA, OGT, ORAI3, OSBPL1A, OSBPL7, OSGEPL1, OTUD5, OXA1L, OXLD1, P2RX1, P4HB, P4HTM, PALLD, PAM16, PARM1, PARP16, PARP2, PC, PCDH18, PCED1A, PCGF2, PCGF5, PCK1, PCNX1, PCOLCE, PDE2A, PDE4D, PDE5A, PDE9A, PDGFB, PDK2, PDLIM2, PDLIM3, PDLIM4, PDLIM7, PDXP, PDZD2, PDZRN3, PELO, PEMT, PEPD, PER1, PER3, PEX19, PEX3, PFKFB3, PFKL, PFKP, PGRMC2, PHF1, PHF14, PHF19, PHF21A, PHF23, PHF7, PHF8, PHLDB1, PHLDB2, PHPT1, PIBF1, PIEZO1, PIGG, PIGK, PIGQ, PIK3R1, PIK3R3, PITPNA, PITRM1, PJA2, PKIG, PKP1, PLAAT5, PLAT, PLB1, PLCB2, PLCD1, PLEKHA1, PLEKHG1, PLEKHG5, PLEKHG6, PLS3, PLSCR1, PLXDC2, PLXNB1, PLXNB2, PMEPA1, PMP22, PNISR, PNKD, PNKP, PNP, PNPLA2, POC1B, POC5, PODXL, POFUT2, POFUT4, POGK, POLD1, POLN, POLR3E, POLR3H, POMC, POR, POSTN, PPARG, PPFIA1, PPFIA3, PPFIBP2, PPM1A, PPM1G, PPP1CB, PPP1R12A, PPP1R13B, PPP1R14A, PPP1R16A, PPP1R1B, PPP1R3F, PPP2R1A, PPP2R1B, PPP3CB, PPP3CC, PPP6C, PPP6R1, PQBP1, PRCD, PRDM1, PRDM2, PREB, PREX1, PRICKLE4, PRKAG2, PRKAR1A, PRKG1, PROSER2, PRPF38B, PRPF39, PRPF8, PRRC1, PRRT1, PRRT2, PRRT4, PSMA3, PSMF1, PTBP1, PTGDS, PTGER3, PTGES2, PTGS1, PTK2B, PTPA, PTPN13, PTPN6, PTPRB, PTPRE, PTPRS, PTS, PTTG1IP, PYM1, PYROXD2, QTRT1, RAB11FIP5, RAB17, RAB18, RAB30, RAB40C, RAB5IF, RAB6B, RABGGTA, RAC3, RAI2, RALB, RAP1GDS1, RAPGEF1, RAPGEF3, RAPGEF4, RAPGEF5, RARA, RASAL2, RASAL3, RASGRF2, RASSF1, RASSF4, RB1, RBBP8, RBFOX2, RBM26, RBM33, RBP5, RBPMS, RC3H2, RCCD1, RCL1, RCN2, REEP5, RELA, RELB, RER1, RESF1, RETREG1, REV3L, RFX2, RGL2, RGS19, RGS3, RHBDD2, RHOBTB1, RIC8B, RIN1, RIN2, RIN3, RINT1, RIPK2, RIPOR1, RIPOR2, RNASEH2C, RNASET2, RNF146, RNF214, RNF217, RNF41, RNPEP, RORA, RPGR, RPRD1B, RPTOR, RRAGD, RRP12, RSPO1, RTKN, RTN2, RTN4, RTTN, RUFY1, RUNX1, RUNX3, RUSC1, S100A16, SAAL1, SAMSN1, SARM1, SAT1, SBNO2, SCAMP2, SCAPER, SCARB1, SCHIP1, SCN4B, SCO2, SCPEP1, SCRN2, SCYL1, SDF4, SEC24C, SELE, SELENBP1, SELP, SEMA4A, SEMA6A, SEPTIN1, SEPTIN4, SEPTIN6, SERPINE2, SERPINF2, SERTAD2, SESN1, SETDB2, SETX, SGK2, SH2B2, SH2D3C, SH3BGR, SH3BGRL3, SH3BP1, SH3BP4, SH3BP5L, SH3D19, SH3GLB1, SHKBP1, SHMT2, SIGLEC1, SIK3, SIKE1, SIL1, SIPA1, SIX5, SKIC3, SKIC8, SLA, SLC10A3, SLC12A9, SLC15A4, SLC19A1, SLC19A2, SLC1A5, SLC20A2, SLC22A17, SLC25A18, SLC25A25, SLC25A28, SLC25A35, SLC25A40, SLC25A46, SLC27A3, SLC29A1, SLC2A4RG, SLC35A2, SLC35B2, SLC38A1, SLC38A10, SLC39A10, SLC39A3, SLC39A7, SLC41A1, SLC43A3, SLC44A1, SLC4A2, SLC4A4, SLC52A2, SLC5A6, SLC66A2, SLC75A1, SLC7A4, SLC7A6, SLC7A8, SLC9A1, SLCO3A1, SLCO4A1, SLIT3, SMAD3, SMAD6, SMARCA1, SMARCA2, SMARCD2, SMARCD3, SMC6, SMCHD1, SMG6, SMG9, SMTN, SMYD3, SNED1, SNRNP25, SNX13, SNX24, SNX33, SOCS2, SORBS1, SORBS2, SORL1, SPAG4, SPATA20, SPHK2, SPIDR, SPINT2, SPOCD1, SPOCK2, SPON2, SPSB1, SPSB2, SPSB3, SPTAN1, SPTBN1, SPX, SRA1, SREBF1, SREBF2, SRSF1, SRSF7, SSH3, ST6GAL1, ST6GALNAC3, ST6GALNAC6, STAM2, STARD13, STARD5, STEAP3, STIM2, STIMATE, STK17A, STK3, STK32C, STK36, STK38L, STK39, STON1, STRIP1, STRN4, STX3, STX4, STXBP2, SULF2, SUPT5H, SYNGAP1, SYNGR1, SYNJ1, TACC1, TAMALIN, TANC1, TAPBPL, TAX1BP1, TBC1D25, TBC1D8, TBCD, TBCE, TBX2, TBX3, TBXAS1, TCAP, TCEA2, TCEA3, TCF12, TCF4, TCF7L2, TDRD7, TEAD4, TEDC1, TEPSIN, TESK1, TET2, TEX10, TEX2, TF, TFF3, TFPI2, TGFBR2, TGIF1, TGM2, THAP2, THAP4, THBS1, THBS2, THEMIS2, THNSL2, THOC1, THOP1, THRA, TIMP1, TK2, TLN1, TLN2, TMBIM1, TMBIM6, TMCC1, TMCC3, TMEM100, TMEM123, TMEM132C, TMEM144, TMEM164, TMEM165, TMEM175, TMEM184B, TMEM201, TMEM214, TMEM218, TMEM237, TMEM248, TMEM259, TMEM260, TMEM63A, TMEM8B, TMTC1, TMTC2, TMUB1, TMX3, TNFAIP2, TNFRSF12A, TNFRSF4, TNFRSF8, TNFSF8, TNIP1, TNMD, TNNC2, TNPO2, TNRC6B, TNS1, TOE1, TOLLIP, TOM1, TP53I3, TPD52, TPM2, TPO, TPPP3, TRABD, TRAF1, TRAF3, TRAPPC8, TREM1, TRIB2, TRIM26, TRIM41, TRMT1, TRMT44, TRMT61B, TRO, TRPC4AP, TSC22D2, TSC22D3, TSPAN2, TSPAN8, TSPAN9, TSTD1, TSTD2, TTC17, TTC28, TTYH3, TUT1, TUT7, TXLNA, TXNIP, TYMP, TYW3, U2SURP, UAP1, UBE2D1, UBE2E1, UBL7, UBR7, UBTF, UBXN1, UBXN11, UBXN4, UCK2, UGP2, ULK2, UNC119, UNKL, UPF1, UPP1, URI1, USP11, USP16, USP2, USP25, USP36, USP38, USP40, USP53, VAC14, VAMP1, VAMP4, VASP, VCAM1, VCL, VCP, VEGFA, VIPR1, VPS13B, VPS13C, VSIG4, WAC, WAPL, WASF3, WDFY2, WDFY3, WDR11, WDR33, WDR4, WDR54, WDSUB1, WDTC1, WFDC2, WHRN, WIPF1, WNK1, WNT2B, WRAP73, WWP2, XBP1, XPC, XPO1, XPO5, XPR1, YARS1, YIPF1, YPEL4, YPEL5, YTHDF3, ZBTB1, ZBTB16, ZBTB22, ZBTB47, ZBTB7A, ZC3H13, ZC3H18, ZDHHC4, ZFC3H1, ZGPAT, ZMAT1, ZNF185, ZNF274, ZNF275, ZNF385A, ZNF404, ZNF423, ZNF449, ZNF512, ZNF514, ZNF516, ZNF518B, ZNF577, ZNF580, ZNF608, ZNF646, ZNF76, ZNF800, ZRANB2, ZXDC
Column: supp_gr.216721.116_Supplemental_Data_S2.xlsx-Adipose_Viscera_IR-TE-DPYSL3
Caption: Supplemental Material

Paper: PMC5668942 (part 1 of 9)
